Paper: PMC2988877
Source: Rummagene, which extracts columns of genes from supplementary tables. Genes are given as human symbols even where the study used another organism, and not in the table's order.

Column: v1.xml-Table_2-Mutated_gene
Genes (22): MUTYH, APTX, ESCO2, RAD51C, NHEJ1, RECQL4, LIG1, TP53, PNKP, RAD50, MCPH1, SMARCAL1, RNF168, LMNA, BLM, TDP1, ERCC4, WRN, SETX, MRE11, LIG4, ATM
